Source: Rummagene, which extracts columns of genes from supplementary tables. Genes are given as human symbols even where the study used another organism, and not in the table's order.

Genes (28): SNAP25, OPCML, PPP1R1B, NRG3, PHACTR1, DPP6, ATP1A3, APBB1, SEZ6L2, CTNND2, AGBL4, TRAPPC2L, GRM5, ATP1B1, KCNMA1, LRRC7, CALM1, RBFOX1, ETFB, RAC1, MACROD2, NLGN1, DRD1, IL1RAPL1, HSP90AA1, RYR2, ATP1A1, TMSB4X
Column: pnas.2113178118.sd02.xlsx-DN_genes_L-L2_3

Genes (31): SH3RF3, PHF3, CNTNAP5, CUX1, CREBBP, PCDH11X, GTF2I, AHI1, NIPBL, CNR1, RNF25, STAG1, HMGN1, SMC1A, STXBP1, TRIO, PRUNE2, ACTN4, EXOC5, ST7, REEP3, PNPLA7, CTTNBP2, RANBP17, KDM5B, NDUFA5, ARHGAP5, TAF1, WWP1, SNX5, LAS1L
Column: pnas.2113178118.sd02.xlsx-DN_genes_L-L4

Genes (29): SLC6A8, PPP1R1B, RIMS3, INTS1, NACC1, XPC, NUP133, ILF2, CEP41, KLF16, ETFB, MAP1A, SMC3, XRCC6, SSRP1, ZWILCH, ZFPM2, POLR3A, LZTR1, TSLIG3C, TM9SF4, PPP2R5D, LRRC4, BCKDK, PRPF39, TMEM134, NLGN2, IRF2BPL, SLC45A1
Column: pnas.2113178118.sd02.xlsx-DN_genes_L-L5_6

Genes (31): DRD1, LIN7B, DAGLA, NLGN2, USH2A, TTN, TRAPPC2L, XPC, TAF1C, PHB1, RAB39B, MEGF11, EP400, NCKAP5, ESR2, SRCAP, TSC1, AP2S1, LZTS2, RNF25, TAF6, HNRNPU, KIF13B, MBD5, SLC9A9, KATNAL2, HMGN1, PNPLA7, ACTL6B, CCNK, SMAD4
Column: pnas.2113178118.sd02.xlsx-DN_genes_L-L5_6-CC

Genes (84): FRMD4A, NRG3, DPP6, PDE4D, ADGRL3, KIAA1586, CALM1, ASIC2, AGBL4, SNAP25, HSP90AA1, RAC1, LEO1, TMSB4X, FGF14, IMMP2L, ANK2, CSMD3, HNRNPH2, SEZ6L2, IL1RAPL1, TET3, AUTS2, NALF1, NRXN3, RGS6, ZBTB20, SEMA5A, KCNMA1, RIMS2, LRRTM4, GPHN, CCSER1, YWHAE, PREX1, NR4A2, LRRC7, MAPK10, IQCJ-SCHIP1, SORCS3, LSAMP, MBD5, NLGN4Y, APBB1, XRCC6, DNM3, DDX3X, DIP2C, PTK2, ATP1A1, ENC1, HMGN1, PHACTR1, OPCML, SMC3, ATP1B1, PPP1R1B, CSMD1, CACNA1C, GRM5, TRAPPC2L, CACNB2, RYR2, CACNA1A, ATP1A3, RPL10, MACROD2, CNTN4, ZMYND8, STXBP5L, ANKS1B, CACNA1D, ANK3, MEF2C, KCNIP4, DLG2, CTNND2, NLGN1, ETFB, RBFOX1, YWHAG, MAP1A, GABRG3, DRD1
Column: pnas.2113178118.sd02.xlsx-Leverage_genes_L-L2_3

Genes (94): PRKCA, XPO1, CEP41, AHI1, PER2, GPR85, REEP3, PAK2, EXT1, YWHAG, SH3RF3, RLIM, HMGN1, GTF2I, UBR1, WWP1, ARHGAP5, SIN3A, SMARCA4, CREBBP, SNX5, CUX1, EXOC5, GRIK5, OCRL, ASH1L, ANO3, UPF2, KDM5C, PNPLA7, KAT6A, EXOC3, PCDH11X, NDUFA5, CACNA2D3, NIPBL, SMARCA2, MTOR, RIMS3, RXFP1, SPAST, FHIT, NXF1, TBL1X, RANBP17, NCAPH2, KDM5B, EGR3, SAE1, SET, PRPF39, DEAF1, CSNK1E, SMC1A, TMEM39B, PTBP2, NSD1, STXBP1, PHF2, USP45, SETDB2, CNR1, GRIK4, STAG1, CTTNBP2, PPP1R1B, BTRC, SORCS1, DEPDC5, POMT1, CNTNAP5, PHRF1, DDX3X, PRUNE2, LAS1L, DDHD2, QRICH1, ABCA10, RNF25, CYFIP1, LRRC4, CHD8, NAV2, TRIO, HDAC8, TAF1, ST7, ACTN4, LRRC7, LRFN2, PACS1, ZNF385D, ICA1, PHF3
Column: pnas.2113178118.sd02.xlsx-Leverage_genes_L-L4

Genes (105): RLIM, HNRNPU, PCDH11X, CDK13, RPL10, HLA-DRB1, PRUNE2, NUP133, SLC12A5, CD99L2, CACNA1G, EIF4E, LRRC4, CDH22, ZC3H4, PPP1R9B, GRIK5, DPYSL3, HMGN1, TSC1, DNER, PTPN11, CLCN4, CBLN2, POLA2, CLN8, RALGAPB, XPC, RYR2, SBF1, CD276, TRPC6, NACC1, DLGAP3, LIN7B, PPM1D, PLCB1, LZTR1, KCTD13, ILF2, KLF16, NLGN2, XRCC6, MYH10, SMC3, TSLIG3C, NRXN1, TRAPPC6B, CCNG1, PPP1R1B, UPF2, EXOC3, TAF6, SGSM3, INTS1, RAB39B, TM9SF4, PDK2, PCCB, FABP5, RIMS3, RHEB, CHN1, GAS2, PRPF39, ABCA10, P4HA2, AGO1, ETFB, SLC35B1, STYK1, SLC6A8, MBD3, BCKDK, PPP2R5D, KDM6B, SLC45A1, IL1RAPL2, SSRP1, MTOR, ZNF626, ZWILCH, ZFPM2, TMEM134, CEP41, C12orf57, MAP1A, DDX3X, SET, CUL7, POLR3A, PPP2R1B, NDUFA5, INPP1, PHB1, KDM5B, SLC29A4, IRF2BPL, EGR3, OFD1, LEO1, MNT, LDB1, DPYSL2, USH2A
Column: pnas.2113178118.sd02.xlsx-Leverage_genes_L-L5_6

Genes (88): BCORL1, CHD1, LIN7B, SYCE1, EGR3, RASSF5, POMGNT1, TAF1C, CCNK, XPC, SNX5, SMC3, TSC1, ENC1, SSRP1, HNRNPU, SLC35B1, CNOT1, KCNC1, RNF25, LRRC1, ESR2, SOD1, MEGF11, SRCAP, LZTS2, KDM6B, NLGN2, TRAPPC2L, EP400, AP2S1, NUDCD2, RAB39B, SLC22A15, IRF2BPL, ACHE, PPFIA1, PHB1, LAMB1, KATNAL2, GABRA3, HCFC1, ILF2, CEP41, TRRAP, KMT2A, SCAF4, GLIS1, ATP6V0A2, ST7, CC2D1A, AGO1, KIF13B, TLK2, SPEN, SLC9A9, CCT4, ETFB, ACTL6B, HMGN1, ZFYVE26, PRR12, SMC1A, DAGLA, TAF6, TRIM23, SMAD4, MCPH1, PEBP4, UPF3B, BCKDK, CACNA1I, NCKAP5, ZC3H4, NUP155, PNPLA7, USP7, CLASP1, TTN, MBOAT7, DRD1, MBD5, NUP133, KLF16, USH2A, PHF8, CDH22, DIP2A
Column: pnas.2113178118.sd02.xlsx-Leverage_genes_L-L5_6-CC

Genes (59): ELAVL3, SYNCRIP, CSNK1E, YWHAE, NIPBL, ACTB, YWHAG, CEP290, LEO1, KDM5B, UBE3A, SYT1, AKAP9, CTTNBP2, NR2F1, KMT2E, KMT5B, CHD3, HMGN1, C12orf57, ZC3H11A, BCL11A, ZNF292, SRSF11, SMC3, MYT1L, PBX1, SMARCA4, RAD21, SPEN, KMT2A, DPYSL2, DYNC1H1, NFIX, SOD1, NCOR1, HNRNPU, CSDE1, FABP5, SET, RPL10, SON, ITSN1, GRIA2, PAK2, SMARCC2, FOXG1, GTF2I, PCM1, KIF5C, SATB2, NFIB, RAB2A, ATRX, SUPT16H, ANK2, GNAS, SF3B1, DPYSL3
Column: pnas.2113178118.sd01.xlsx-D-Curve-Cluster_1

Genes (103): SMG6, SETBP1, FOXP2, PCDH11X, ZNF827, FMR1, BRWD3, CDC42BPB, ARHGAP5, KMT2C, TRIP12, DLGAP1, NF1, ARID1B, MED13L, RSRC1, DMXL2, USP9X, WNK3, ASAP2, CREBBP, HDLBP, NSD1, PPFIA1, BAZ2B, CCDC88C, CHD2, FBXO11, NAA15, CNKSR2, PDE1C, KANSL1, RFX3, CTNNA2, EPC2, UNC5D, POGZ, USP7, SETD5, NCKAP1, ELAVL2, BRAF, XPO1, BIRC6, UBN2, HUWE1, HECTD4, MBD5, TRIO, SCN8A, EP300, TBCK, CUX1, TSC1, KDM3B, PATJ, PLXNA4, CHD7, DSCAM, MYO9B, AGO3, DNAH10, ZNF804A, CUL3, KCNQ3, ZSWIM6, DOCK4, KAT6A, HIVEP3, TRIM33, MCPH1, NLGN1, PTBP2, TBC1D5, SRGAP3, UPF2, MIB1, ASXL3, ZMIZ1, BRD4, EP400, STAG1, EHMT1, CECR2, AUTS2, PHF2, PAK1, ANKRD11, TLK2, RERE, ARID2, CUX2, ZBTB20, UBR5, BTRC, SIN3A, ZNF462, DNMT3A, PREX1, MYO5A, ERBIN, UIMC1, PLCB1
Column: pnas.2113178118.sd01.xlsx-D-Curve-Cluster_2

Genes (111): MCM6, RLIM, PHF12, PPP1R9B, LDLR, LNPK, FAN1, DEAF1, PTK7, BTAF1, CHMP1A, RAC1, TBC1D23, ZNF626, AGO1, NUP155, PSMD12, QRICH1, CEP135, TRAPPC6B, ILF2, IRF2BPL, AGO4, PHRF1, PRR12, CHAMP1, SLC35B1, SYAP1, EXOC5, ACTL6B, APBB1, TERF2, RNF38, EIF4E, EIF3G, PRPF39, ETFB, PJA1, MBD4, OFD1, DYRK1A, CORO1A, LDB1, PPP2CA, RHEB, MCM4, TEK, HERC2, NIPA2, GPX1, GIGYF1, WDR26, GPR85, SYNGAP1, ST8SIA2, CAPRIN1, SATB1, PPP2R5D, NUDCD2, CCT4, KATNAL1, TM9SF4, METTL26, VASH1, TRAPPC2L, EIF4G1, NOVA2, GGNBP2, AP2S1, DDHD2, ASPM, DHX30, RAI1, KCNQ2, PPP5C, HNRNPH2, APH1A, TRAF7, NACC1, XRCC6, XPC, EEF1A2, PAX6, HDAC8, SMAD4, ZWILCH, MKX, HRAS, PAFAH1B2, POLR3A, CAMK2B, THBS1, TUBGCP5, SKI, TRIM23, SAE1, HLA-A, TET3, RBM27, SNX5, SHANK3, VEZF1, DENR, CLCN4, PHB1, CCNK, DDX3X, CSNK2A1, KCNMA1, CNR1, LAS1L
Column: pnas.2113178118.sd01.xlsx-D-Curve-Cluster_3

Genes (56): NFIA, SLC6A1, GUCY1A2, GRIK2, PSD3, SOX6, SCP2, PCDH9, TANC2, RORB, LRRC4C, SCN1A, KHDRBS2, CACNA1E, CASK, NTRK3, TCF7L2, SMARCA2, DPP6, PXDN, CTNND2, SNAP25, NRXN2, PCDH10, SLITRK5, ANK3, ABAT, DMD, ANKS1B, NRCAM, GLO1, CTNNB1, EXOC6, SCN2A, GPHN, RIMS1, CACNA2D3, OPHN1, NAV2, DLG1, HIVEP2, ATP1A1, DLG2, NLGN4X, GRIN2B, GRIA1, DNER, FOXP1, CELF4, SYNE1, NCOA1, ARHGEF9, AGAP1, GLRA2, TSPAN7, NCKAP5
Column: pnas.2113178118.sd01.xlsx-D-Curve-Cluster_4

Genes (70): RAB2A, AKAP9, RAD21, DPYSL2, ZNF292, TCF4, LEO1, DYNC1H1, NIPBL, KMT2A, NFIX, SMC3, ANK2, ELAVL3, SYNCRIP, ACTB, PHF3, MEF2C, SOD1, THRA, SYT1, DPYSL3, ATRX, YWHAG, RPL10, HMGN1, SPEN, CCT4, NRXN1, KIF5C, NFIB, SMARCC2, UBE3A, CHD3, SON, CSDE1, POU3F3, KDM5B, KMT5B, SUPT16H, GNAS, BCL11A, PCM1, CSNK2A1, CSNK1E, GRIA2, PAK2, ILF2, SSRP1, SATB2, JMJD1C, C12orf57, NDUFA5, HNRNPU, FABP5, SMARCA4, SET, KMT2E, UPF3B, SOX5, SF3B1, SRSF11, RAC1, NR2F1, EXOC5, VAMP2, FOXG1, MYT1L, YWHAE, CADM1
Column: pnas.2113178118.sd01.xlsx-U-Curve-Cluster_1

Genes (160): PTBP2, ZBTB20, ARID1B, DOCK4, CREBBP, SRGAP3, USP9X, DLGAP1, CACNA1E, ASXL3, PHF21A, GABRB3, HIVEP2, PACS1, STXBP1, PRKDC, KIAA0232, TRIO, TBL1XR1, UPF2, KCNQ2, NCOA1, ELAVL2, DNMT3A, AGAP1, RBFOX1, SMC1A, NUAK1, MBD5, PPFIA1, RORB, SLC4A10, ERBIN, DMD, CPEB4, RNF38, RERE, CLASP1, BRAF, CUX1, DNER, CDH11, TAF1, UBN2, CYFIP1, MYO5A, CTTNBP2, MED13L, HECTD4, DYRK1A, NCKAP1, MED13, DLG1, SMARCA2, RFX3, JARID2, ZC3H11A, TET3, EP300, CUX2, DIXDC1, KANSL1, CHD2, GRIK2, TSC1, NAV2, NLGN1, TLK2, AGO3, BTAF1, AGO1, NSD1, SLC1A2, YTHDC2, KDM4B, CTNNA2, NRCAM, ANKRD11, ASAP2, WDFY3, TBC1D5, YEATS2, BIRC6, RIMS1, TANC2, EMSY, SYNE1, KHDRBS2, SYP, CECR2, UBE2H, CCDC91, CTNND2, NF1, DLG2, ASH1L, EPC2, CNKSR2, TAOK1, ST8SIA2, CASK, EHMT1, SPAST, STAG1, NRXN2, ZNF804A, SETD5, SNAP25, MARK1, NINL, ZMIZ1, POGZ, HUWE1, CDC42BPB, UNC5D, GABRB2, NFIA, CUL3, MYO9B, KAT6A, ZSWIM6, UBR5, NTRK3, GRIA1, CADM2, PLCB1, MCPH1, SLC25A12, SETBP1, TBCK, OPHN1, PAK1, APBA2, TCF20, NCKAP5, TRIP12, USP15, PTPN11, MIB1, DIP2C, HDAC8, KMT2C, BRWD3, PCDH11X, WNK3, SHANK2, DPP6, AUTS2, WAC, ZMYND11, CDK13, EP400, PATJ, KCNQ3, GNAI1, GPHN, MKX, ANKS1B, FOXP1, RSRC1
Column: pnas.2113178118.sd01.xlsx-U-Curve-Cluster_2

Genes (127): EIF3G, LDB1, NR4A2, SLITRK5, FAN1, SCN1A, VASH1, GFAP, NIPA2, ZWILCH, PJA1, HLA-A, SYNGAP1, SNX5, CHMP1A, XPO1, PCDH10, CHD7, ZNF626, KDM6B, XPC, TERF2, PRR12, SATB1, NUDCD2, MBD4, LNPK, SCP2, NOVA2, ATP1A1, GLO1, DHX30, ACTL6B, PAX6, SKI, NR3C2, KRR1, APH1A, SCAF4, TCF7L2, APBB1, MCM4, CTNNB1, SCN2A, POLR3A, TUBGCP5, TRAPPC2L, ETFB, RLIM, SYAP1, VEZF1, EEF1A2, LDLR, CEP41, FMR1, CTCF, AP2S1, PPP1R9B, TBR1, FOXP2, KDM3B, HNRNPH2, TRAPPC6B, KCNMA1, PTK7, RHEB, PPP1R1B, EPHB2, RAI1, TBC1D23, ZC3H4, ELOVL2, SCN8A, CORO1A, TEK, TM9SF4, METTL26, OFD1, CEP135, PHRF1, SAE1, CNR1, TRIM23, AP1S2, CCNK, RBM27, MCM6, HERC2, PPP5C, HDLBP, ARHGAP5, PHB1, THBS1, LRRC4C, TRAF7, EIF4E, SMAD4, IRF2BPL, CAPRIN1, KATNAL1, CAMK2B, DENR, SLC6A1, SOX6, EXOC3, DEAF1, GPR85, ARX, ZNF713, PAFAH1B2, NACC1, PPP2R5D, PPP2CA, AHI1, MAP1A, LAS1L, ZNF827, SLC35B1, GIGYF1, EIF4G1, ASPM, NUP155, CHAMP1, HRAS, WDR26, PHF12, GRIN2B
Column: pnas.2113178118.sd01.xlsx-U-Curve-Cluster_3

Genes (443): DST, BTAF1, SPAST, LEO1, DPYSL2, DNMT3A, KRR1, PCDH10, METTL26, SET, SKI, RLIM, ZNF827, NFIB, USP7, BIRC6, GIGYF2, PAX6, TUBGCP5, CLCN4, SMAD4, CHD3, RPL10, DNER, SHANK3, MED13L, NCKAP5, EP300, MECP2, PCDH9, CACNA2D1, DSCAM, OPHN1, NR2F1, RAB2A, CSDE1, CCDC91, TANC2, DIXDC1, CUX2, FBXO11, SNX14, ETFB, RALA, KHDRBS2, ATP1A1, PPP5C, DYNC1H1, PAK1, EIF4G1, LAS1L, YEATS2, PHB1, CHD1, SLC1A2, SMARCA4, EIF3G, CCT4, PPP2CA, PTK7, EPC2, GABRB2, ZWILCH, IRF2BPL, ITSN1, TET2, POGZ, HDLBP, DHX30, SCN2A, SRSF11, DOCK4, PLCB1, ANKS1B, ELAVL2, WAC, NRCAM, SOX5, VAMP2, TCF4, BAZ2B, GLO1, TM9SF4, GNAI1, FAN1, TRAPPC2L, GUCY1A2, TERF2, SLC4A10, GIGYF1, CTNNB1, JARID2, HNRNPH2, KCNQ3, PLXNA4, GTF2I, UNC5D, JMJD1C, GPHN, NLGN4X, SATB1, NAV2, PPP2R5D, HMGN1, AUTS2, LDLR, NBEA, UNC13A, CACNA2D3, TBR1, APH1A, POLR3A, MYT1L, TET3, CDK13, BRAF, EEF1A2, CSNK2A1, TSPAN7, PHF12, WDFY3, AP1S2, DPYSL3, KCNMA1, TRIO, SETBP1, MARK1, GPX1, ABAT, NIPBL, MYH10, KANSL1, ZSWIM6, ELOVL2, WDR26, VASH1, KIAA0232, FOXP1, BCL11A, SATB2, ARHGEF9, PSD3, PHF21A, THBS1, TRIP12, SYT1, DDHD2, MKX, AP2S1, RHEB, DPP6, RBFOX1, STXBP1, SSRP1, NUDCD2, CORO1A, PAPOLG, YWHAE, ZBTB20, PRR12, SON, NR4A2, VEZF1, KDM4B, UBE3A, PACS1, PBX1, MCM6, HUWE1, GRIK2, CMIP, TBCK, CAMK2B, CSNK1E, CTTNBP2, NINL, CAPRIN1, PAK2, MBD5, ZNF804A, POU3F3, APBB1, AGAP1, ASAP2, PCM1, NOVA2, ARID2, CNR1, DIP2C, RAI1, CHD8, GNAS, UBE2H, PPP1R9B, SF3B1, DMXL2, WNK3, DDX3X, CADM2, OFD1, GPR85, GOLM2, SYAP1, UBN2, ZMIZ1, LRRC4C, CASK, HIVEP3, KMT2C, SMC1A, CEP41, SYP, CEP135, WASF1, NF1, STXBP5, SLC35B1, THRA, SIN3A, CYFIP1, ANKRD11, AHI1, TBC1D23, RORB, RNF38, GLRA2, CHD2, QRICH1, RAD21, ILF2, HERC2, NCKAP1, ACTL6B, SMARCA2, ZMYND8, ASXL3, DNAH10, UBR5, SOX6, TBL1XR1, ASPM, ZNF462, GRIA1, CTCF, TRAF7, KIAA1586, MYO9B, SCP2, DIP2A, EHMT1, SETD5, NEO1, CHAMP1, PREX1, GRIN2B, PATJ, BRD4, LNPK, CDC42BPB, DMD, PDE1C, ASH1L, NLGN1, DLGAP1, TCF7L2, MEF2C, MBD4, ZC3H11A, UBR1, SETD2, PHF3, TRIM33, CLASP1, YY1, CTNND2, KIF5C, SCN1A, NFIA, PRPF39, XPC, NIPA2, MCPH1, ANK2, KMT2E, STAG1, GFAP, TCF20, DLG2, CDKL5, MED13, PHIP, TAOK1, SNX5, SNAP25, RSRC1, NR3C2, XRCC6, PTPN11, ST8SIA2, PHRF1, EXOC6, CACNA1E, MEIS2, GABRB3, NFIX, SCN8A, CELF4, EXOC5, KAT6A, BRWD3, UIMC1, CREBBP, ZMYND11, UPF3B, ELAVL3, ARX, SLC6A1, PHF2, CAMK4, ERBIN, MAP1A, SOD1, SAE1, CNKSR2, ADK, PTEN, SYNE1, LDB1, AGO3, SUPT16H, HECTD4, UPF2, USP15, RFX3, SMG6, ZNF626, AKAP9, AGO4, HRAS, HIVEP2, PSMD12, TEK, PPFIA1, NRXN2, ADNP, EPHB2, TLK2, C12orf57, NRXN1, RAC1, NUAK1, KATNAL1, SRGAP3, XPO1, CADM1, DENR, FMR1, GRIA2, ROBO2, NUP155, ACTB, SPEN, PPP1R1B, ZNF292, TRIM23, SMC3, RIMS1, BTRC, SYNCRIP, CHMP1A, ZNF713, DLG1, SHANK2, KMT2A, NDUFA5, PRKDC, TSC1, YTHDC2, CCNK, EP400, TRAPPC6B, DEAF1, KMT5B, CDH11, CUL3, CECR2, NTRK3, SEZ6L2, CNOT1, KDM3B, TNRC6B, NCOR1, FABP5, NAA15, ARHGAP5, NACC1, PAFAH1B2, EIF4E, USP9X, APBA2, NCOA1, HLA-A, NSD1, CTNNA2, ARID1B, CEP290, CHD7, HNRNPU, TBC1D5, CCDC88C, RERE, SCAF4, MYO5A, ATRX, LRP1, FOXP2, GGNBP2, TAF1, AGO1, SLC25A12, HDAC8, CPEB4, DYRK1A, PTBP2, PCDH11X, RBM27, PXDN, FOXG1, ZC3H4, KDM6B, PJA1, YWHAG, ANK3, SLITRK5, CUX1, MCM4, EXOC3, SYNGAP1, KCNQ2, MIB1, SMARCC2, KDM5B, EMSY
Column: pnas.2113178118.sd01.xlsx-Expressed_ASD_genes-x; pnas.2113178118.sd01.xlsx-D-Curve_Membership-Genes; pnas.2113178118.sd01.xlsx-U-Curve_Membership-Genes

Paper: PMC8713783 (part 2 of 2)
